Paper: PMC8052696
Gene lists read by software from the paper's tables and supplementary files (Rummagene). Names were converted to human gene symbols, whatever the organism studied; row order is not kept.

Column: 13567_2021_920_MOESM3_ESM.xlsx-Sheet1-Gene_Symbol
Caption: that 61 genes in neutrophils stimulated with live M. bovis were significantly increased and **3**  Additional file 3. Transcriptome analysis in neutrophils stimulated with M. bovis. Bovine neutrophils were evaluated by microarray analysis at 3 h after stimulation with M. bovis in three cows. After normalization and gene annotation, fluorescence intensity in significantly (t-tests, P < 0.025 and a ≥ twofold change) upregulated or downregulated genes was shown for each cow (control as unstimulated control vs. Mb as M. bovis stimulation)
Genes (88): TIPE2, SEMA4D, CDA, PILRA, USP38, FLCN, MAP3K11, SMTN, OPTN, AP5B1, RGS19, COLGALT1, MARK2, ARRB2, CCL24, IRF2, MTHFD2, CORO1A, TNFRSF9, IL36A, PPP1R15A, KRTAP12-2, IFRD1, TUBB2B, LGALS8, PRDX1, LMNB1, PTGS2, SPSB2, CXCL2, UBA7, ABHD5, POLD4, MAP2K3, LPGAT1, TMEM140, LZTS2, RRAS2, NFKBIZ, MTTP, GAB1, ICAM1, LYSET, SESN2, RIN2, PALM2AKAP2, SLC3A2, GPN2, NOS2, SFXN3, USP14, PTBP1, TBC1D9, CDHR5, PLEKHO1, IL16, SMIM3, PRKCSH, PAF1, DOK2, B4GALT5, BIRC2, GLRX, MXD4, MAFF, IFIT2, NEU1, UPK1B, PROK1, ZC3H12A, CRTC2, SLAMF7, GPD2, IL6R, PDCL, BATF, IFIT5, CEMIP2, SLAMF1, TM9SF2, LSMEM1, UBXN8, ATF3, ITPKC, ACSL5, RBPMS, IRAK2, WDR77
